Paper: PMC5810757
Source: Rummagene, which extracts columns of genes from supplementary tables. Genes are given as human symbols even where the study used another organism, and not in the table's order.

Column: kepi-12-12-1403692.nxml--Unnamed_5
Caption: for five of the genes harboring cotinine-associated eMS (PTK2, NCF4, PDLIM7, PIWIL4, NT5C, see **Table 2**)  Associations between urine cotinine levels, DNA methylation, and cis-gene expression in CD14+ monocytesGenePTK2NCF4PDLIM7PIWIL4NT5C
Genes (5): PIWIL4 PTK2 NCF4 NT5C PDLIM7
